Gene lists read by software from the paper's tables and supplementary files (Rummagene). Names were converted to human gene symbols, whatever the organism studied; row order is not kept.

Genes (5): IL23A, IL6, TGFB1, EBI3, IL21
Column: 1297-9716-43-26.nxml--Unnamed_0
Caption: Spearman’s rank correlation analysis (Table **3**)  Correlation analysis of phenotypic parameters with cytokine transcript copy number in ALN and abomasal mucosaAbomasal lymph nodeIL6IL21IL23AEBI3TGFB1Abomasal mucosa

Paper: PMC3422184
